Paper: PMC8740354
Source: Rummagene, which extracts columns of genes from supplementary tables. Genes are given as human symbols even where the study used another organism, and not in the table's order.

Column: 12967_2021_Article_3218.nxml--Gene_name
Caption: In targeted proteomics, **1**  PRM verified proteins in targeted proteomics analysisCOPAPOGZABHD12VWFCD109PGDCALML3FGAFGGAK1AK3PAFAH1B1ITIH4IGHG3EHD4ACAA2APOEESYT1CTNND1
Genes (18): ABHD12 ACAA2 AK1 AK3 APOE CALML3 CD109 COPA CTNND1 EHD4 ESYT1 FGA FGG ITIH4 PAFAH1B1 PGD POGZ VWF
